Paper: PMC8643151
Gene lists read by software from the paper's tables and supplementary files (Rummagene). Names were converted to human gene symbols, whatever the organism studied; row order is not kept.

Column: cmar-13-8929.nxml--Name
Caption: the top ten drugs with higher scores were selected. The results are shown in **Table 9**  Top 10 Drugs by Score Ranking in DGIdbFN1THBS1THBS2COL3A1COL1A2
Genes (10): COL3A1, FN1, COL5A1, THBS1, BGN, COL1A2, COL5A2, THBS2, COL4A1, SPARC

Column: cmar-13-8929.nxml--Gene
Caption: the top ten drugs with higher scores were selected. The results are shown in **Table 9**  Top 10 Drugs by Score Ranking in DGIdbFN1THBS1THBS2COL3A1COL1A2
Genes (5): COL3A1, COL1A2, THBS1, FN1, THBS2
